Paper: PMC6607583 (part 2 of 2)
Gene lists read by software from the paper's tables and supplementary files (Rummagene). Names were converted to human gene symbols, whatever the organism studied; row order is not kept.

Column: 12977_2019_480_MOESM1_ESM.xlsx-SIVsmm_Nef-Unnamed_1
Genes (611): ABCC1, ABCD3, ACACA, ACACB, ACLY, ACP1, ACTA2, ACTB, ACTBL2, AFG3L2, AGK, AGPS, AIFM1, AKAP8, AKAP8L, ALDH3A2, ALYREF, ANXA1, AP1B1, AP2A1, AP2A2, AP2B1, APOB, APOC2, APOD, APOOL, ARCN1, ARHGEF7, ASNS, ASPH, ATAD3A, ATAD3B, ATP1A1, ATP1A2, ATP2A1, ATP2A2, ATP2A3, ATP4A, ATP5F1A, ATP5F1B, ATP5F1C, ATP5MF, ATP5PO, ATXN2, ATXN2L, B3GALT6, BAG2, BCAS2, BCLAF1, BLTP3A, BRI3BP, BUB3, BYSL, C1QBP, CAD, CAND1, CAPRIN1, CAVIN1, CCAR2, CCDC8, CCT2, CCT7, CDC5L, CDK4, CDKN2A, CEP170, CFL1, CHCHD1, CHCHD3, CHD6, CIRBP, CKAP2, CKAP4, CKB, CLK3, CLPB, CLPTM1, CLTC, CNOT1, CNOT2, CNP, COPA, COPB1, COPB2, COPE, COPG1, COPG2, COPS3, COPS4, COX7A2, COXFA4, CPSF6, CSDE1, CSE1L, CTPS1, CUL3, CYBA, DAP3, DARS1, DBT, DCD, DDB1, DDX1, DDX17, DDX20, DDX21, DDX3X, DDX5, DDX6, DEGS1, DENND4C, DGAT1, DGKE, DHCR7, DHX15, DHX30, DHX9, DLD, DLST, DNAJA1, DNAJA2, DNAJA3, DNAJC11, DPM1, DYNC1H1, EEF1A1, EEF1A2, EEF1B2, EFTUD2, EHD4, EIF2S1, EIF2S2, EIF2S3, EIF3A, EIF3B, EIF3CL, EIF3D, EIF3E, EIF3F, EIF3G, EIF3H, EIF3I, EIF3L, EIF4A1, EIF4B, EIF4E, EIF4G1, ELOB, ELOC, EMD, ENDOD1, EPB41L2, EPDR1, EPRS1, ERC1, ERLIN1, ERLIN2, ERP44, ESYT1, ESYT2, EWSR1, EXOC1, EXOC2, EXOC3, EXOC4, EXOC7, EXOC8, FAM120A, FAR1, FARSA, FASN, FAU, FKBP8, FKBPL, G3BP1, G3BP2, GAPDH, GARIN5B, GBF1, GC, GCN1, GFM1, GK, GLUD1, GMDS, GNA13, GNAI2, GNAI3, GNAL, GNB2, GNG12, GNPAT, GOLM1, GRAMD1A, GTF2I, H1-10, H1-2, H2AC4, H4C11, HACD3, HADHA, HADHB, HAX1, HDAC1, HLA-B, HNRNPA1, HNRNPA2B1, HNRNPA3, HNRNPAB, HNRNPCL1, HNRNPD, HNRNPDL, HNRNPF, HNRNPH1, HNRNPK, HNRNPL, HNRNPLL, HNRNPM, HNRNPR, HNRNPU, HSD17B12, HSP90AA1, HSP90AB1, HSP90B1, HSPA1A, HSPA1L, HSPA5, HSPA8, HSPA9, HSPB1, HSPD1, HUWE1, IARS1, IFT74, IGF2BP1, IGF2BP3, ILF2, ILF3, IMMT, IMPDH2, INTS6, IPO4, IPO5, IPO7, IPO9, IQCB1, IQGAP1, IQGAP2, IQGAP3, IRS4, KARS1, KIF3A, KIRREL1, KNTC1, KPNA2, KPNB1, LARP1, LARP4B, LARS1, LBR, LCN1, LEMD2, LETM1, LETMD1, LGALS3BP, LIG3, LRPPRC, LRRC41, LRRC59, LSG1, LSM12, LSM14A, LTV1, LUC7L, LUC7L2, LUC7L3, MACO1, MANEAL, MAP1B, MAP7, MAP7D1, MARCKS, MARCKSL1, MARK2, MARK3, MATR3, MCCC1, MCCC2, MCM3, MCM4, MCM5, MCM7, MDN1, MICU1, MICU2, MOV10, MRPL11, MRPL12, MRPL22, MRPL28, MRPL37, MRPL39, MRPL4, MRPL50, MRPS15, MRPS18B, MRPS26, MRPS27, MRPS7, MRPS9, MSH6, MSI2, MTCH2, MTHFD1, MTHFD1L, MTPAP, MYBBP1A, MYH9, MYL6, MYO1C, MYO6, NAA10, NACA, NACC1, NAP1L1, NCAPD2, NCAPH2, NDUFA10, NDUFS3, NECAP1, NFKB1, NMT1, NMT2, NOC4L, NOL9, NONO, NOP14, NPM1, NSUN2, NUCLEOLIN, NUDT21, NUFIP2, NUP133, NUP205, NXF1, OAT, OGFOD2, PABPC1, PABPC4, PABPN1, PAK1, PAM16, PARP1, PC, PCBP1, PCCA, PCCB, PCNA, PDK3, PDXDC1, PFKL, PFKP, PGAM5, PGRMC1, PHB1, PHB2, PHGDH, PIK3R2, PKM, PLCG1, PLK1, PNKD, POLDIP3, POLR2E, POP7, PPP2CA, PPP2R1A, PPP2R1B, PPP2R2A, PPP2R2C, PPP2R2D, PRAF2, PRDX1, PRDX4, PREB, PRKDC, PRMT5, PRPF4, PRPF40A, PRPF8, PRRC2A, PRRC2C, PSMC5, PSMD3, PSMD4, PTCD3, PTDSS1, PTPN1, PWP2, PYCR3, QPCTL, RAB18, RAD50, RANBP6, RARS1, RAVER1, RBBP4, RBM14, RBM22, RBM25, RBM39, RBM4, RCC2, RECQL4, RER1, RFC2, RHBDD1, RHOT2, RNPS1, RPL10A, RPL11, RPL13, RPL14, RPL15, RPL17, RPL18, RPL18A, RPL19, RPL22, RPL23, RPL23A, RPL24, RPL26L1, RPL27A, RPL28, RPL3, RPL31, RPL35, RPL35A, RPL36, RPL38, RPL4, RPL5, RPL6, RPL7, RPL7A, RPL8, RPL9, RPLP0, RPLP1, RPLP2, RPN1, RPN2, RPS10, RPS11, RPS13, RPS14, RPS16, RPS17, RPS18, RPS19, RPS2, RPS23, RPS24, RPS25, RPS27, RPS3, RPS3A, RPS4X, RPS5, RPS6, RPS7, RPS8, RPS9, RRP12, RRP1B, RUVBL1, RUVBL2, SAMHD1, SAMM50, SBF1, SCD, SEC16A, SEC22B, SEC63, SERBP1, SERPINA1, SERPINA3, SERPINB3, SERPINB4, SF3B1, SF3B2, SF3B3, SFPQ, SGPL1, SKIC8, SKP1, SLC12A2, SLC16A1, SLC1A5, SLC25A1, SLC25A10, SLC25A11, SLC25A13, SLC25A3, SLC25A4, SLC25A5, SLC25A6, SLC27A2, SLC27A4, SLC39A10, SLC7A5, SMC2, SMC4, SMPD4, SNAP23, SNRNP70, SNRPB, SNRPC, SNRPD1, SNRPD2, SNRPD3, SNRPE, SQSTM1, SRPK1, SRPRB, SRRM2, SRRT, SRSF1, SRSF5, SRSF6, SRSF7, SSB, SSBP1, SSR1, SSR3, STAU1, STOML2, STRAP, STRBP, STT3A, SUPT5H, SYNCRIP, TAF15, TARDBP, TCP1, TECR, TELO2, TF, THRAP3, TIMM23, TIMM50, TMEM165, TMEM33, TMPO, TMX1, TOMM20, TP53, TPR, TRIM28, TRIP13, TRMT112, TSLIG3A, TSR1, TUBA1A, TUBA1C, TUBA4A, TUBA4B, TUBB, TUBB1, TUBB4B, TUFM, TXN, U2AF1, U2AF2, UBAP2L, UBC, UBE3C, UBR4, UBR5, UBXN4, UNC119B, UPF1, UQCRC2, USP7, USP9X, UTP14C, VARS1, VCP, VDAC1, VDAC2, VDAC3, VIM, WASHC4, WDR6, WDR77, WRNIP1, XPO1, XPO5, XPOT, XRCC6, XRN2, XTBD1, YBX1, YBX3, YIPF5, YME1L1, YWHAE, YWHAQ, YWHAZ, ZC3HAV1

Column: 12977_2019_480_MOESM1_ESM.xlsx-SIVsmm_Nef-Unnamed_2
Genes (595): ABCC1, ABCD3, ACACA, ACACB, ACLY, ACP1, ACTA2, ACTB, ACTBL2, AFG3L2, AGK, AGPS, AIFM1, AKAP8, AKAP8L, ALDH3A2, ANXA1, AP1B1, AP2A1, AP2A2, AP2B1, APOB, APOC2, APOD, APOOL, ARCN1, ARHGEF7, ASNS, ASPH, ATAD3A, ATAD3B, ATP1A2, ATP1A4, ATP2A1, ATP2A2, ATP2A3, ATP4A, ATP5F1A, ATP5F1B, ATP5F1C, ATP5MF, ATP5PO, ATXN2, ATXN2L, B3GALT6, BAG2, BCAS2, BCLAF1, BLTP3A, BRI3BP, BUB3, BYSL, C1QBP, CAD, CAND1, CAPRIN1, CAVIN1, CCAR2, CCDC8, CCT2, CCT7, CDC5L, CDK4, CDKN2A, CEP170, CFL1, CHCHD1, CHCHD3, CHD6, CIRBP, CKAP2, CKAP4, CKB, CLK3, CLPB, CLPTM1, CLTC, CNOT1, CNOT2, CNP, COPA, COPB1, COPB2, COPE, COPG1, COPG2, COPS3, COPS4, COX7A2, COXFA4, CPSF6, CSDE1, CSE1L, CUL3, CYBA, DAP3, DARS1, DBT, DCD, DDB1, DDX1, DDX17, DDX20, DDX21, DDX3X, DDX5, DDX6, DEGS1, DENND4C, DGAT1, DGKE, DHCR7, DHX15, DHX30, DHX9, DLD, DLST, DNAJA1, DNAJA2, DNAJA3, DNAJC11, DPM1, DYNC1H1, EEF1A1, EEF1A2, EEF1B2, EFTUD2, EHD4, EIF2S1, EIF2S2, EIF2S3, EIF3A, EIF3B, EIF3CL, EIF3D, EIF3E, EIF3F, EIF3G, EIF3H, EIF3I, EIF3L, EIF4A1, EIF4B, EIF4E, EIF4G1, ELOB, ELOC, EMD, ENDOD1, EPB41L2, EPDR1, EPRS1, ERC1, ERLIN1, ERLIN2, ERP44, EWSR1, EXOC1, EXOC2, EXOC3, EXOC4, EXOC7, EXOC8, FAM120A, FAR1, FARSA, FASN, FAU, FKBP8, FKBPL, FMC1-LUC7L2, G3BP1, G3BP2, GAPDH, GARIN5B, GBF1, GC, GCN1, GFM1, GK, GLUD1, GMDS, GNA13, GNAI2, GNAI3, GNAL, GNB2, GNG12, GNPAT, GOLM1, GRAMD1A, GTF2I, H1-10, H1-2, H2AC8, H4C11, HACD3, HADHA, HADHB, HAX1, HDAC1, HLA-B, HNRNPA1, HNRNPA2B1, HNRNPA3, HNRNPAB, HNRNPCL1, HNRNPD, HNRNPF, HNRNPH1, HNRNPK, HNRNPL, HNRNPLL, HNRNPM, HNRNPR, HNRNPU, HSD17B12, HSP90AA1, HSP90AB1, HSP90B1, HSPA1B, HSPA1L, HSPA5, HSPA8, HSPA9, HSPB1, HSPD1, HUWE1, IARS1, IFT74, IGF2BP1, IGF2BP3, ILF2, ILF3, IMMT, IMPDH2, INTS6, IPO4, IPO5, IPO7, IPO9, IQCB1, IQGAP1, IQGAP2, IQGAP3, IRS4, KARS1, KIF3A, KIRREL1, KNTC1, KPNA2, KPNB1, LARP1, LARP4B, LARS1, LBR, LCN1, LEMD2, LETM1, LETMD1, LGALS3BP, LIG3, LRPPRC, LRRC41, LRRC59, LSG1, LSM12, LSM14A, LTV1, LUC7L, MACO1, MANEAL, MAP1B, MAP7, MAP7D1, MARCKS, MARCKSL1, MARK2, MARK3, MATR3, MCCC1, MCCC2, MCM3, MCM4, MCM5, MCM7, MDN1, MOV10, MRPL11, MRPL12, MRPL22, MRPL28, MRPL37, MRPL39, MRPL4, MRPL50, MRPS15, MRPS18B, MRPS26, MRPS27, MRPS7, MRPS9, MSH6, MSI2, MTCH2, MTHFD1, MTHFD1L, MTPAP, MYBBP1A, MYH9, MYL6, MYO1C, MYO6, NACA, NACC1, NAP1L1, NCAPD2, NCAPH2, NDUFA10, NDUFS3, NECAP1, NFKB1, NMT1, NMT2, NOC4L, NOL9, NONO, NOP14, NPM1, NSUN2, NTPCR, NUCLEOLIN, NUDT21, NUFIP2, NUP133, NUP205, NXF1, OAT, OGFOD2, PABPC1, PABPC4, PABPN1, PAK1, PARP1, PC, PCBP1, PCCA, PCCB, PCNA, PDK3, PDXDC1, PFKL, PFKP, PGAM5, PGRMC1, PHB1, PHB2, PHGDH, PIK3R2, PKM, PLCG1, PLK1, PNKD, POLDIP3, POLR2E, POP7, PPP2CA, PPP2R1A, PPP2R1B, PPP2R2A, PPP2R2C, PPP2R2D, PRAF2, PRDX1, PRDX4, PREB, PRKDC, PRMT5, PRPF4, PRPF40A, PRPF8, PSMC5, PSMD3, PSMD4, PTCD3, PTDSS1, PTPN1, PWP2, PYCR3, QPCTL, RAB18, RAD50, RANBP6, RARS1, RAVER1, RBBP4, RBM14-RBM4, RBM22, RBM25, RBM39, RBM4, RCC2, RECQL4, RER1, RFC2, RHBDD1, RHOT2, RIMOC1, RNPS1, RPL10A, RPL11, RPL13, RPL14, RPL15, RPL17-C18orf32, RPL18, RPL18A, RPL19, RPL22, RPL23, RPL23A, RPL24, RPL26L1, RPL27A, RPL28, RPL3, RPL31, RPL35, RPL35A, RPL36, RPL38, RPL4, RPL5, RPL6, RPL7, RPL7A, RPL8, RPL9, RPLP0, RPLP1, RPLP2, RPN1, RPN2, RPS10, RPS11, RPS13, RPS14, RPS16, RPS17, RPS18, RPS19, RPS2, RPS23, RPS24, RPS25, RPS27, RPS3, RPS3A, RPS4X, RPS5, RPS6, RPS7, RPS8, RPS9, RRP12, RRP1B, RTRAF, RUVBL1, RUVBL2, SAMHD1, SAMM50, SBF1, SCD, SEC16A, SEC63, SERBP1, SERPINA1, SERPINA3, SERPINB3, SERPINB4, SF3B1, SF3B2, SF3B3, SFPQ, SGPL1, SKIC8, SKP1, SLC12A2, SLC16A1, SLC1A5, SLC25A1, SLC25A10, SLC25A11, SLC25A13, SLC25A3, SLC25A4, SLC25A5, SLC25A6, SLC27A2, SLC27A4, SLC39A10, SLC7A5, SMC2, SMC4, SMPD4, SNAP23, SNRNP70, SNRPB, SNRPC, SNRPD1, SNRPD2, SNRPD3, SNRPE, SQSTM1, SRPK1, SRPRB, SRRM2, SRRT, SRSF5, SSB, SSBP1, SSR1, SSR3, STAU1, STOML2, STRAP, STRBP, STT3A, SUPT5H, SYNCRIP, TAF15, TARDBP, TCP1, TELO2, TF, THRAP3, TIMM23, TIMM29, TIMM50, TMEM165, TMEM33, TMPO, TMX1, TOMM20, TP53, TPR, TRIM28, TRIP13, TSLIG3A, TSR1, TUBA1A, TUBA1C, TUBA4A, TUBB, TUBB1, TUBB4B, TUFM, TXN, U2AF1, U2AF2, UBAP2L, UBC, UBE3C, UBR4, UBR5, UBXN4, UNC119B, UPF1, UQCRC2, USP7, USP9X, UTP14C, VARS1, VCP, VDAC1, VDAC2, VDAC3, VIM, WASHC4, WDR6, WDR77, WRNIP1, XPO1, XPO5, XPOT, XRCC6, XRN2, XTBD1, YBX1, YIPF5, YME1L1, YWHAE, YWHAQ, YWHAZ, ZC3HAV1

Column: 12977_2019_480_MOESM1_ESM.xlsx-SIVmac_Nef-Unnamed_1
Genes (608): AASS, ABCD3, ACACA, ACACB, ACAD9, ACSL4, ACTA1, ACTA2, ACTB, ACTBL2, ACTR1A, AGAP3, AGK, AGPAT1, AGPS, AIFM1, AKAP8L, ALB, ALDH18A1, ALDH3A2, ALKBH5, ALYREF, ANAPC5, ANGEL1, ANKRD28, ANXA2, AP1B1, AP2A1, AP2A2, AP2B1, AP2M1, APBB1, APOB, APOC2, APOE, APOM, ARHGAP30, ARHGEF2, ARHGEF6, ARHGEF7, ARL1, ASPH, ATAD3A, ATAD3B, ATG9A, ATP1A1, ATP1A2, ATP2A1, ATP2A2, ATP2B4, ATP5F1A, ATP5F1B, ATP5F1C, ATP5PO, ATP6V1H, ATXN10, ATXN2L, AZGP1, BAG2, BCKDHA, BCLAF1, BRI3BP, BYSL, C1QBP, C3, CAD, CAMK2G, CAND1, CAPRIN1, CCAR2, CCDC47, CCDC8, CCT2, CCT3, CCT5, CCT6A, CCT7, CCT8, CDC42, CDC5L, CDK3, CEP170, CFL1, CHCHD3, CIRBP, CKAP4, CKMT2, CLASP2, CLGN, CLPB, CLPTM1, CLPTM1L, CLTC, CLU, COPA, COPB1, COPB2, COPE, COPG1, COPG2, COQ8A, COXFA4, CSE1L, CTPS1, CUL3, CYC1, DARS1, DBT, DCAF7, DDB1, DDOST, DDX1, DDX17, DDX21, DDX3X, DDX46, DDX5, DDX6, DENND4C, DHRS7B, DHX9, DLST, DNA2, DNAJA1, DNAJA2, DNAJA3, DNAJC11, DPF2, DPM1, DYNC1H1, ECPAS, ECSIT, EEF1A1, EEF1A2, EEF1G, EEF2, EFTUD2, EIF2S1, EIF2S2, EIF2S3, EIF3A, EIF3B, EIF3CL, EIF3D, EIF3E, EIF3G, EIF3H, EIF3I, EIF3K, EIF3L, EIF4A1, EIF4B, EIF4G1, ELAVL1, ELOC, ELP1, EMD, EPB41L2, EPRS1, EPS15, ERC1, ERCC2, ERH, ERLIN1, ERLIN2, ESYT1, ESYT2, EWSR1, EXOC1, EXOC2, EXOC3, EXOC4, EXOC6, EXOC6B, EXOC7, EXOC8, FANCI, FAR1, FARSA, FASN, FASTKD2, FDFT1, FIP1L1, FKBP8, FLNA, G3BP1, G3BP2, GALK1, GAPDH, GBF1, GC, GCN1, GFPT1, GIGYF2, GIT1, GIT2, GK, GLUD1, GNAI3, GNB2, GNPAT, GRAMD1A, GSN, GTF2I, H1-2, H2AC4, HACD3, HADHA, HAT1, HAX1, HDAC1, HLA-A, HNRNPA0, HNRNPA1, HNRNPA2B1, HNRNPA3, HNRNPAB, HNRNPD, HNRNPDL, HNRNPF, HNRNPH1, HNRNPK, HNRNPL, HNRNPM, HNRNPR, HNRNPU, HNRNPUL1, HPX, HSDL2, HSP90AA1, HSP90AB1, HSP90B1, HSPA1A, HSPA1L, HSPA5, HSPA8, HSPA9, HSPD1, HSPH1, HUWE1, IARS1, IGF2BP1, IGF2BP3, ILF2, ILF3, ILK, IMMT, IPO4, IPO5, IPO7, IQGAP1, IQGAP2, IRS4, KHDRBS1, KIF5B, KPNA2, KPNB1, LARP1, LARP4B, LBR, LEMD2, LEMD3, LETM1, LGALS3BP, LPCAT1, LRPPRC, LRRC41, LRRC47, LRRC59, LSM12, LSM14A, LSM2, LTV1, LUC7L2, M6PR, MAP1B, MAP7, MAPK9, MARCKS, MARCKSL1, MARK2, MARK4, MAT2A, MATR3, MCCC1, MCCC2, MCM3, MCM4, MCM5, MCM7, MDN1, MICU1, MICU2, MRPL12, MRPL23, MRPL37, MRPL40, MRPS14, MRPS18B, MRPS27, MRPS35, MSH2, MSH6, MTHFD2, MTPAP, MYBBP1A, MYH10, MYH9, MYL6, MYL6B, MYO1B, MYO1C, NACA, NCAPH, NCAPH2, NCLN, NDUFA10, NDUFA5, NDUFB11, NDUFS1, NDUFS3, NECAP1, NELFA, NFKB1, NOMO1, NONO, NPM1, NSUN2, NUCLEOLIN, NUDT21, NUFIP2, NUP205, NUP93, OAT, PABPC1, PABPC4, PABPN1, PAK1, PAK2, PAK3, PAM16, PARP1, PAWR, PC, PCCA, PCCB, PCMT1, PCNA, PDHB, PDK3, PFDN2, PFKL, PFKM, PFKP, PGAM5, PHB1, PHB2, PHGDH, PKLR, PKM, PKN2, PLK1, PLTP, PNKD, PNMA2, POLDIP3, POLR2B, PON1, PPP2CA, PPP2R1A, PPP2R1B, PPP2R2A, PPP2R2C, PPP2R5E, PPP6R3, PRDX1, PRKDC, PRMT5, PRPF19, PRPF4, PRPF40A, PRPF8, PRPH, PSMC2, PSMC4, PSMC5, PSMC6, PSMD1, PSMD14, PSMD3, PSMD4, PTCD3, PTPRS, PUF60, PYCR3, QPCTL, RAB18, RAB1A, RAD50, RAVER1, RBBP4, RBM22, RBM25, RBM39, RBM4, RBM42, RBMXL2, RBP4, RCC2, RCN2, RER1, RHBDD2, RPL10A, RPL11, RPL12, RPL13, RPL13A, RPL14, RPL15, RPL17, RPL18, RPL19, RPL22, RPL23, RPL23A, RPL24, RPL26L1, RPL27A, RPL28, RPL3, RPL31, RPL35, RPL35A, RPL36, RPL38, RPL4, RPL5, RPL6, RPL7, RPL7A, RPL8, RPL9, RPLP0, RPLP1, RPLP2, RPN1, RPN2, RPS10, RPS11, RPS13, RPS14, RPS16, RPS17, RPS18, RPS19, RPS2, RPS20, RPS23, RPS24, RPS25, RPS27, RPS27L, RPS3, RPS3A, RPS4X, RPS6, RPS7, RPS8, RPS9, RRM1, RTN4, RUVBL1, RUVBL2, SAMHD1, SAMM50, SARS2, SART3, SCAMP3, SCO2, SEC22B, SEC63, SERBP1, SERPINA1, SERPINA3, SERPINB3, SERPINH1, SF3B2, SF3B3, SFPQ, SFXN1, SGPL1, SKIC3, SKIC8, SKP1, SLC16A1, SLC1A5, SLC25A1, SLC25A10, SLC25A11, SLC25A12, SLC25A13, SLC25A21, SLC25A3, SLC25A4, SLC25A5, SLC25A6, SLC27A4, SMARCA4, SMC2, SMC3, SMC4, SMN2, SNAP23, SND1, SNRNP200, SNRNP70, SNRPA, SNRPB2, SNRPD2, SNRPD3, SNRPE, SNRPF, SPANXN1, SPTLC1, SPTLC2, SRPRB, SRRM2, SRRT, SRSF4, SRSF5, SRSF7, SSBP1, SSR1, SSR4, STAT1, STOML2, STRAP, STRBP, STT3A, STT3B, SUN2, SUPT5H, SV2A, SYNCRIP, TAF15, TARS2, TCP1, TECR, TF, TFIP11, THRAP3, TIMM17B, TIMM23, TIMM50, TMPO, TOE1, TOMM20, TOMM22, TRABD, TRAM1, TRIM28, TRIP13, TRMT112, TSLIG3A, TSLIG3B, TUBA1A, TUBA1C, TUBA4A, TUBA4B, TUBB, TUBB1, TUBB2B, TUBB4B, TUFM, TXN, U2AF1, U2AF2, UBAC2, UBAP2L, UBC, UBR4, UBR5, UBXN4, UNC119B, USP7, USP9X, UTRN, VARS1, VDAC1, VDAC2, VDAC3, VIM, VWA8, WDR6, WDR77, XPO1, XPO5, XRCC5, XRCC6, XRN1, XRN2, YBX1, YBX3, YIPF5, YME1L1, YWHAE, YWHAQ, YWHAZ

Column: 12977_2019_480_MOESM1_ESM.xlsx-SIVmac_Nef-Unnamed_2
Genes (593): AASS, ABCD3, ACACA, ACACB, ACAD9, ACSL4, ACTA1, ACTA2, ACTB, ACTBL2, ACTR1A, AGAP3, AGK, AGPAT1, AGPS, AIFM1, AKAP8L, ALB, ALDH18A1, ALDH3A2, ALKBH5, ANAPC5, ANGEL1, ANKRD28, ANXA2, AP1B1, AP2A1, AP2A2, AP2B1, AP2M1, APBB1, APOB, APOC2, APOE, APOM, ARHGAP30, ARHGEF2, ARHGEF6, ARHGEF7, ARL1, ASPH, ATAD3A, ATAD3B, ATG9A, ATP1A2, ATP1A4, ATP2A1, ATP2A2, ATP2B4, ATP5F1A, ATP5F1B, ATP5F1C, ATP5PO, ATP6V1H, ATXN10, ATXN2L, AZGP1, BAG2, BCKDHA, BCLAF1, BRI3BP, BYSL, C1QBP, C3, C9orf78, CAD, CAMK2G, CAND1, CAPRIN1, CCAR2, CCDC47, CCDC8, CCT2, CCT3, CCT5, CCT6A, CCT7, CCT8, CDC42, CDC5L, CDK3, CEP170, CFAP20, CFL1, CHCHD3, CIRBP, CKAP4, CKMT2, CLASP2, CLGN, CLPB, CLPTM1, CLPTM1L, CLTC, CLU, COPA, COPB1, COPB2, COPE, COPG1, COPG2, COQ8A, COXFA4, CSE1L, CUL3, CYC1, DARS1, DBT, DDB1, DDOST, DDX1, DDX17, DDX21, DDX3X, DDX46, DDX5, DDX6, DENND4C, DHRS7B, DHX9, DLST, DNA2, DNAJA1, DNAJA2, DNAJA3, DNAJC11, DPF2, DPM1, DYNC1H1, ECPAS, ECSIT, EEF1A1, EEF1A2, EEF1G, EEF2, EFTUD2, EIF2S1, EIF2S2, EIF2S3, EIF3A, EIF3B, EIF3CL, EIF3D, EIF3E, EIF3G, EIF3H, EIF3I, EIF3K, EIF3L, EIF4A1, EIF4B, EIF4G1, ELAVL1, ELOC, ELP1, EMD, EPB41L2, EPRS1, EPS15, ERC1, ERCC2, ERH, ERLIN1, ERLIN2, EWSR1, EXOC1, EXOC2, EXOC3, EXOC4, EXOC6, EXOC6B, EXOC7, EXOC8, FANCI, FAR1, FARSA, FASN, FASTKD2, FDFT1, FIP1L1, FKBP8, FLNA, FMC1-LUC7L2, G3BP1, G3BP2, GALK1, GAPDH, GBF1, GC, GCN1, GFPT1, GIGYF2, GIT1, GIT2, GK, GLUD1, GNAI3, GNB2, GNPAT, GRAMD1A, GSN, GTF2I, H1-2, H2AC8, HACD3, HADHA, HAT1, HAX1, HDAC1, HLA-A, HNRNPA0, HNRNPA1, HNRNPA2B1, HNRNPA3, HNRNPAB, HNRNPD, HNRNPF, HNRNPH1, HNRNPK, HNRNPL, HNRNPM, HNRNPR, HNRNPU, HNRNPUL1, HPX, HSDL2, HSP90AA1, HSP90AB1, HSP90B1, HSPA1B, HSPA1L, HSPA5, HSPA8, HSPA9, HSPD1, HSPH1, HUWE1, IARS1, IGF2BP1, IGF2BP3, ILF2, ILF3, IMMT, IPO4, IPO5, IPO7, IQGAP1, IQGAP2, IRS4, KHDRBS1, KIF5B, KPNA2, KPNB1, LARP1, LARP4B, LBR, LEMD2, LEMD3, LETM1, LGALS3BP, LPCAT1, LRPPRC, LRRC41, LRRC47, LRRC59, LSM12, LSM14A, LSM2, LTV1, M6PR, MAP1B, MAP7, MAPK9, MARCKS, MARCKSL1, MARK2, MARK4, MAT2A, MATR3, MCCC1, MCCC2, MCM3, MCM4, MCM5, MCM7, MDN1, MRPL12, MRPL23, MRPL37, MRPL40, MRPS14, MRPS18B, MRPS27, MRPS35, MSH2, MSH6, MTHFD2, MTPAP, MYBBP1A, MYH10, MYH9, MYL6, MYL6B, MYO1B, MYO1C, NACA, NCAPH, NCAPH2, NCLN, NDUFA10, NDUFA5, NDUFB11, NDUFS1, NDUFS3, NECAP1, NELFA, NFKB1, NOMO1, NONO, NPM1, NSUN2, NUCLEOLIN, NUDT21, NUFIP2, NUP205, NUP93, OAT, PABPC1, PABPC4, PABPN1, PAK1, PAK2, PAK3, PARP1, PAWR, PC, PCCA, PCCB, PCMT1, PCNA, PDHB, PDK3, PFDN2, PFKL, PFKM, PFKP, PGAM5, PHB1, PHB2, PHGDH, PKLR, PKM, PKN2, PLK1, PLTP, PNKD, PNMA2, POLDIP3, POLR2B, PON1, PPP2CA, PPP2R1A, PPP2R1B, PPP2R2A, PPP2R2C, PPP2R5E, PPP6R3, PRDX1, PRKDC, PRMT5, PRPF19, PRPF4, PRPF40A, PRPF8, PRPH, PSMC2, PSMC4, PSMC5, PSMC6, PSMD1, PSMD14, PSMD3, PSMD4, PTCD3, PTPRS, PUF60, PYCR3, QPCTL, RAB18, RAB1A, RAD50, RAVER1, RBBP4, RBM22, RBM25, RBM39, RBM4, RBM42, RBMXL2, RBP4, RCC2, RCN2, RER1, RHBDD2, RPL10A, RPL11, RPL12, RPL13, RPL13A, RPL14, RPL15, RPL17-C18orf32, RPL18, RPL19, RPL22, RPL23, RPL23A, RPL24, RPL26L1, RPL27A, RPL28, RPL3, RPL31, RPL35, RPL35A, RPL36, RPL38, RPL4, RPL5, RPL6, RPL7, RPL7A, RPL8, RPL9, RPLP0, RPLP1, RPLP2, RPN1, RPN2, RPS10, RPS11, RPS13, RPS14, RPS16, RPS17, RPS18, RPS19, RPS2, RPS20, RPS23, RPS24, RPS25, RPS27, RPS27L, RPS3, RPS3A, RPS4X, RPS6, RPS7, RPS8, RPS9, RRM1, RTN4, RTRAF, RUVBL1, RUVBL2, SAMHD1, SAMM50, SARS2, SART3, SCAMP3, SCO2, SEC63, SERBP1, SERPINA1, SERPINA3, SERPINB3, SERPINH1, SF3B2, SF3B3, SFPQ, SFXN1, SGPL1, SKIC3, SKIC8, SKP1, SLC16A1, SLC1A5, SLC25A1, SLC25A10, SLC25A11, SLC25A12, SLC25A13, SLC25A21, SLC25A3, SLC25A4, SLC25A5, SLC25A6, SLC27A4, SMARCA4, SMC2, SMC3, SMC4, SMN2, SNAP23, SND1, SNRNP200, SNRNP70, SNRPA, SNRPB2, SNRPD2, SNRPD3, SNRPE, SNRPF, SPANXN1, SPTLC1, SPTLC2, SRPRB, SRRM2, SRRT, SRSF5, SSBP1, SSR1, SSR4, STAT1, STOML2, STRAP, STRBP, STT3A, STT3B, SUN2, SUPT5H, SV2A, SYNCRIP, TAF15, TARS2, TCP1, TF, TFIP11, THRAP3, TIMM17B, TIMM23, TIMM50, TMPO, TOE1, TOMM20, TOMM22, TRABD, TRAM1, TRIM28, TRIP13, TSLIG3A, TSLIG3B, TUBA1A, TUBA1C, TUBA4A, TUBB, TUBB1, TUBB2B, TUBB4B, TUFM, TXN, U2AF1, U2AF2, UBAC2, UBAP2L, UBC, UBR4, UBR5, UBXN4, UNC119B, USP7, USP9X, UTRN, VARS1, VDAC1, VDAC2, VDAC3, VIM, WDR6, WDR77, XPO1, XPO5, XRCC5, XRCC6, XRN1, XRN2, YBX1, YIPF5, YME1L1, YWHAE, YWHAQ, YWHAZ
